Source: Rummagene, which extracts columns of genes from supplementary tables. Genes are given as human symbols even where the study used another organism, and not in the table's order.

Genes (9): KMT2A, RCOR2, ZMYM2, CHD4, MBD3, HDAC1, MBD2, ZNF217, CTBP1
Column: cells-10-03252.nxml--Interactor
Caption: the target protein. Such substrates include proteins with important implications in stem cell biology (**Table 2**)  Non-histone substrates of LSD1. Name of the substrate, the effect of Lys demethylation and the role (if any) in ESCs are depictedE2F1DNMT1p53MEF2DERaHSP90AGO2HIF-1aMTA1STAT3MYPT1OCT4UHRF1

Genes (9): DNMT1, MTA1, E2F1, MEF2D, AGO2, POU5F1, STAT3, UHRF1, PPP1R12A
Column: cells-10-03252.nxml--Substrate

Paper: PMC8624367
